Paper: PMC11866552
Gene lists read by software from the paper's tables and supplementary files (Rummagene). Names were converted to human gene symbols, whatever the organism studied; row order is not kept.

Column: mmc1.pdf-0-Unnamed_1; mmc3.pdf-31-Unnamed_1
Genes (19): CTPS2, CAD, CMPK1, NME1, PPAT, PRPS1, ADSL, CTPS1, NME2, PRPS2, TYMS, GMPS, NME4, IMPDH2, IMPDH1, NME3, GART, ADSS2, PFAS

Column: mmc1.pdf-6-UMPS; mmc3.pdf-37-UMPS
Genes (10): NME2, NME1, NME4, CAD, CTPS2, CMPK1, NME3, DHODH, CTPS1, TYMS

Column: mmc1.pdf-6-IMPDH2; mmc3.pdf-37-IMPDH2
Genes (10): ADSL, IMPDH1, GMPS, PFAS, PRPS1, GART, PAICS, ATIC, PPAT, PRPS2

Column: mmc1.pdf-7-NME4; mmc3.pdf-38-NME4
Genes (8): TYMS, NME1, UMPS, CAD, GART, CTPS1, PRPS1, PPAT

Column: mmc1.pdf-9-PC2_bot50; mmc3.pdf-40-PC2_bot50
Genes (31): SLC2A3, CSGALNACT2, RPL21, RPL19, GNB4, RPL4, RPL35A, RPL13A, RPS17, RPL39, RPL27, CACNA1A, RPL24, RPS8, RPS13, RPS15A, RPL29, NUDT11, RPL36, RPL27A, RPL38, RPL12, RPL10A, RPL32, RPL11, RPL9, RPS18, RPL35, RPS12, RPL30, RPS23

Column: mmc1.pdf-9-PC3_top50; mmc3.pdf-40-PC3_top50
Genes (31): ENO1, FDFT1, FDPS, LPCAT4, IMPDH1, HMBS, ITPR3, PFKFB4, POLD1, PLCB3, FASN, HK2, HSPG2, PLPP2, LDLR, CBS, TKT, MVD, ACLY, LPCAT1, SREBF2, GNB2, GAPDH, ALDOC, GPS2, MTHFD1L, FADS2, ACACA, SULT2B1, PLIN3, UCP2

Column: mmc1.pdf-10-NME1; mmc3.pdf-41-NME1
Genes (18): SAMHD1, RPL15, RPL5, RPS25, GPCPD1, GNG8, RPS21, RPS29, DCN, ADSL, RPS3A, LYRM4, RPLP1, RPS2, RPL37A, RPS27A, B4GALNT1, RPS3

Column: mmc1.pdf-10-ACOT7; mmc3.pdf-41-ACOT7
Genes (18): ETHE1, PGD, CARM1, DHCR7, UCK2, NUDT1, CDA, HAS3, SLC27A5, MBOAT7, RPLP0, RPS2, PKM, ALDH18A1, CSNK1G2, FPGS, TK1, PNPLA3

Column: mmc2.xlsx-Sheet_1_-_Supplementary_Table1-Supplementary_Table1_MetabolicGeneList
Genes (2098): NR1D1, HMGCS2, TMLHE, PDHB, SYNJ2, ACBD6, SGMS2, PSMD10, CKB, PSAP, BPNT1, PSMD14, PGP, PLA1A, PLAAT1, UGT2B11, PARP9, AGMO, AADAC, UROC1, PGLS, RPS4X, RPS27, ESYT2, IP6K3, LPIN2, LIPI, GNA15, MED17, SARDH, RPL8, PDK4, SGMS1, ACSL1, FBP2, TTPA, WASL, PIK3CG, HYAL2, ALOX12B, CROT, TIAM2, PTPN13, ALDH1L2, ENTPD5, ACER3, PPP2R5D, AKT1, B3GALT1, BHMT, FBP1, ITPK1, LHPP, PRPS2, SMARCD3, CIDEA, PI4KB, FABP5, FAHD1, MT-ND5, ALDH2, LPIN3, NUP58, AHR, GYG1, MT-ND4, ADH1A, TMEM126B, AOC3, CBLIF, GRHL1, GNA11, SLC25A13, AKR1B10, ENPP1, BCAT2, SLC22A2, RPS14, STARD6, PCYT1A, BBOX1, PDK3, HPGD, RPS27L, COQ7, DHFR2, UQCRFS1, PODXL2, APOC3, NDUFAF1, B3GALT4, SLC23A2, NDUFV1, PDSS1, GOT1, ACSM4, NAGLU, MTHFD2L, POR, GNB1, OSBPL9, UGT2A3, NUDT7, PLEKHA2, PSMC4, PIK3R1, GPX1, RPS27A, PHKG2, HYAL3, RPL18, MOCS2, GLYATL1, FABP3, SLC52A3, SYT5, NOS3, SULT1C4, GPC1, ENTPD3, PGAM1, SLC25A12, MTHFD1, PRPS1L1, PIK3CA, CTPS1, ECI2, AK1, CYP4F12, ACOT6, NDUFS8, PRKAR2B, PSMB11, TPR, ATIC, CHAT, TNFRSF21, HELZ2, TPK1, MED20, GSTA3, NUP88, HSD17B12, SLC44A5, PYCR2, LDLR, HMMR, HGD, APOM, ADIPOQ, RPL35, COX7C, MTM1, PRKD1, NDUFB1, MLXIPL, CA9, PANK1, SCO2, FADS2, TSPO, HSD17B7, GSTT2B, DGAT2L6, GNAI1, ATP5F1D, HSD17B10, MAN2B2, HS3ST6, ACSBG2, OSBPL6, PIK3R4, ATP5MC2, G6PC1, ADCY6, ARSA, GART, PPCS, ACY3, PECR, PDHA1, CS, CHPF, ETNK1, RPS21, ARG1, PHYKPL, RPL4, NDUFB6, AGK, CRYM, PFKFB3, TECR, OGN, ASPG, CYB5A, AKR1C3, PPP2R1B, SDC3, ACSL4, RPL37, POMC, NUP35, SLC6A12, MAOA, MTMR14, DPYS, PSMD13, AANAT, ACACA, EPHX2, CPOX, MBTPS1, CYP4F3, ACADM, MARCHF2, MMUT, HADHA, ACSM1, PON2, ABHD4, ENTPD7, MED31, CSGALNACT1, CES1, PSMB1, MSMO1, ADCY7, SCAP, FABP7, HTD2, ST3GAL4, DLD, GLRX5, AK4, PSMC3, OAT, SDC4, NDUFA2, ARSJ, B3GALNT1, PKM, CSPG5, PARP8, MED25, SERINC5, PLBD1, RPLP2, ESYT3, AGPAT1, NOSIP, HADH, CDK19, RHD, NDUFA13, PIK3R5, GPC5, NAGS, PLB1, ADK, MAN2C1, VAPA, ITPR1, OPLAH, ORMDL3, NDC1, KCNC2, GLTP, DHTKD1, PDPR, PLPP1, NDUFB2, KCNJ11, MBOAT1, SPTSSA, PIK3R6, RPS28, STARD7, PGAM2, PSMA1, PLA2G4B, PLA2G10, DECR1, SGPL1, PSMA6, ABCC3, CHPF2, MGST1, ALDH1L1, PPARA, PLCB2, MAT2A, GPC4, KARS1, THEM5, FHL2, SERINC4, THEM4, GALK1, ADH7, NMNAT3, MED19, BHMT2, STARD3, NDST2, ANKRD1, PHKB, GATM, HPD, SLC9A1, CSAD, HSD17B1, CREBBP, HAS1, PSMA8, GADL1, SLC36A4, IDO1, GPAM, PSMD4, GALT, RPL29, PLA2G4C, RPS12, CHST15, ACAN, ACSBG1, ETHE1, PRKAA2, AWAT2, LTC4S, SLC25A21, CYP2W1, POLD1, SLC22A5, PLCD4, AMPD1, ABCC5, RPL11, PHYH, SAMHD1, SLC25A14, NUP85, AKR1A1, HACD4, CYP3A7, NFS1, AOC1, GNG10, BLVRA, NMRK2, PPIP5K1, ST3GAL2, MLX, PRKACB, NRF1, GPHN, CYP3A5, PLD1, NUP50, PNP, HS3ST5, MAOB, MANBA, GGT1, GBE1, SLC19A3, CTH, CYGB, SGSH, ACAT1, ACSM5, GAPDHS, GPC6, ENO3, ID1, POM121, TDO2, INSIG1, ARSF, CYP11A1, B3GALT5, ELOVL4, FAU, NMNAT1, COQ10B, MPST, UBA52, ABO, MED15, PIK3C2B, IVD, NCOR2, NADK2, NUBP2, GYS1, MBOAT2, ACP5, SLC35D1, SLC2A3, ISYNA1, UGT1A10, IDH2, EP300, PYGM, HS6ST3, NADK, B4GALT4, ADCY1, MMADHC, PUDP, STXBP1, MTR, MTRR, INSIG2, PGD, AKR1C2, DDAH2, SLC19A2, RPS10, CES2, RPL28, LPCAT2, PSMB10, NT5C3A, PDHX, PANK4, MOGAT1, ADIPOR2, IQGAP1, ASNS, PIAS4, SRR, ALAS1, FABP2, ISCU, TMEM86B, DGAT1, SLC44A4, GK, UCK2, LRP10, SLC26A1, AK5, FA2H, PFKFB1, TPO, NUP214, RPL24, NNT, UGT2B7, APRT, RPL32, INPP5D, MOGAT3, CYP17A1, SLC27A2, SAR1B, PSMB6, ACOT13, ITPA, ZDHHC21, CKMT1A, XYLT1, LRP1, HSD3B2, SLC22A1, VAMP2, CDA, MTMR10, RPIA, CEPT1, PRPS1, ENTPD1, ACSS3, FXN, MMAA, SERINC3, ARG2, SLC25A2, GBA2, SLC25A27, GPC2, DDO, CYP11B2, G0S2, CMPK1, ATP5PB, RBP1, CA6, SLCO1B1, ATP5F1A, SUMF1, ABCB11, NAT1, MMS19, ARSB, ASMT, COX10, AGRN, RAP1A, ADH5, CYP27B1, PLA2G15, GDA, SLC45A2, UBB, PTGR2, ST3GAL3, PLCZ1, ABCA1, SUCLA2, NDUFS4, AMT, COQ3, ACSS2, ALDOA, SLC52A1, AHCYL1, ASAH2, ABCB1, SAT1, ACADL, CD320, SLC16A1, PNPLA3, HPSE2, BCAN, MED23, HPRT1, NT5C1A, PLEKHA8, RPL23A, ABHD10, ADH6, IMPDH2, RANBP2, PTGES2, ARNT, GC, NQO1, NDUFAF2, ENO2, RPL13, UGT2B28, AGXT, GCH1, PPT1, CYP2F1, TIPE2, TCN2, SACM1L, IDI2, MED13, PSMC6, CIAO3, COQ10A, ECI1, PKLR, ARSD, TSTD1, PIP5K1B, POFUT4, OSBPL1A, GSTO2, RPS23, CYP1B1, PLIN2, GNA14, PRXL2B, MED24, NUDT4, TPTE2, CUBN, PAICS, HSD17B8, PGM2, ACOT12, SLC6A7, B3GAT2, KCNG2, PNPLA5, MORC2, CHAC2, NDUFS2, COX18, CYP46A1, IYD, TNFAIP8, FUT4, CIAO1, HSP90AA1, FASN, SHMT1, SDHB, SLC27A3, MPC2, DCXR, PPARG, ALDH6A1, SPHK1, CAD, HSD17B11, GGT6, ELOVL6, CYP2C18, TIPE3, XDH, AKAP5, RAB14, HSD3B1, NDUFA8, NUP93, CNDP2, ASS1, OSBPL10, FDX1, GLP1R, NEU3, CSPG4, ATP5MC1, ACSM6, TRAP1, PLCH2, ADSL, RHCE, PLA2G4E, AASS, GLUL, ALOX15, SRD5A3, PSMB2, ORMDL1, CKMT2, FABP12, GNAI2, MT-ATP8, GPCPD1, RAPGEF4, ATP5MF, SDHC, CAV1, NUDT19, PPM1K, CTPS2, PDP2, UGT2B15, SLC27A1, GPIHBP1, GLDC, SLC25A32, PSMA4, TPST1, MOGAT2, SLC2A2, CIAO2B, PFKM, DDHD2, PPP1CA, CARM1, ACOT8, MED26, ITPR2, CD44, FAAH2, AGPAT2, FADS1, PITPNM1, SGPP1, PFKP, CPT2, ME3, UBIAD1, CSNK2B, PIPOX, FABP6, PSMB4, PRELP, LPGAT1, PSMD8, ADCY3, RIDA, SLC25A19, PLA2G4A, HSD3B7, ACAD9, AMDHD1, SULT1C2, DSE, ALDH1B1, ARNT2, SLC6A8, DHCR24, CA14, GLYAT, DUT, NDUFC2, ALB, MTHFS, ARSI, CIDEC, OAZ2, PYGB, GCLM, MT-CO3, PSTK, PIK3C2G, ENPP3, PAPSS1, PGM1, GPD1, MAPKAPK2, B3GAT3, PSME2, GGT5, RPS26, DSEL, COX6A1, DIO3, MOCS3, SLC25A28, PFKFB2, DIO1, GNG11, PLAAT2, ASL, CYP2D6, NDUFS3, IDH3B, AKR7L, NDUFB9, PSAT1, MECR, SLC25A1, CYP4F22, GCG, SDC2, MTAP, NCOR1, ABHD3, RIMKLA, ADO, MED13L, PLCE1, DHODH, DNPH1, SPTLC1, IMPA1, CERK, TPI1, HSD11B1, PIK3CD, IDI1, ADA, RXRB, LCLAT1, RPL30, D2HGDH, PNMT, ESRRA, CYP1A2, APOE, PLA2G12A, HS3ST2, NT5E, GSTA1, GGT7, SDSL, ATP5ME, SHPK, GLIPR1, ARSL, TK1, COQ2, SLC44A1, PHKA2, GLS2, THRAP3, SPTLC2, AZIN2, NUP188, COX20, FECH, PSMB9, CARNS1, PCYT2, B3GALT6, NAXE, LIPE, UGT3A2, B4GALT1, ERCC2, DCTD, CCNC, SLC22A3, GSTZ1, EPRS1, ENTPD8, PGM2L1, TKT, APIP, AK6, MBOAT7, RPSA, MT-ND6, PSMA3, SMPD4, NDUFAF5, NMNAT2, LRP2, IDH3A, AK8, PIP4K2A, IDH3G, STAR, GCGR, NT5M, GLYATL3, PLD6, CYP2S1, LDHA, GSR, UBE2I, ADCY8, UCK1, RPS19, PLA2G4F, SQOR, CLOCK, AWAT1, PIK3C3, NUDT16, CYP2C19, ACOT11, MTMR7, PPM1L, PARP14, NDUFV2, CBR4, KYAT1, GCK, PITPNM3, VDR, CBR1, PPA1, GRHPR, HSPG2, LYPLA1, PIK3R3, UGDH, GNMT, MOCS1, IDO2, SLCO1A2, MED16, PPP1CB, PLPP3, NR1H2, PRKD3, AK7, AACS, FOLR2, INPP5A, SIN3A, ARF1, MT-ND1, CACNB3, DBH, RPS15A, PPOX, MLYCD, PTPMT1, RNLS, MED4, MDH1, AOX1, AGPAT4, B3GNT2, CLPS, CHST11, UGT3A1, GNPDA1, GAA, SBF2, SRD5A1, ACER2, TSHB, LPL, PSMD7, CYP2C9, NMRK1, RPS4Y1, HAS2, RAE1, VKORC1, PSMB7, PANK3, MARCHF1, TSPOAP1, GPI, PSMA7, B3GALT2, CEMIP, ADCY9, PPCDC, MIOX, AMN, PRKACG, HSD17B2, PFAS, G6PC2, APOC2, PSMF1, NPAS2, PON3, NT5C2, LPIN1, PLA2G5, SULT2B1, GOT2, ACSM2B, GSTM4, SYNJ1, CHSY1, ACAA1, LRP8, AHCY, AAAS, THRSP, ORMDL2, TPTE, ADSS1, UPP1, STARD4, CSNK1G2, COXFA4, INPPL1, HEXA, QPRT, CSNK2A2, RPS25, ABCC8, CYP4A11, G6PC3, RPL14, KERA, CPTP, GCHFR, DCK, RBP2, SCLY, ALDH3A1, NDUFAF7, ADSS2, ACSM3, MT-CO1, KCNS3, CYP4F11, SLC37A2, CHST1, RPEL1, DAO, DCT, FDXR, CHST6, FDX2, B4GALT2, CIAPIN1, SULT4A1, PTGR1, CBR3, AGMAT, NUP98, PPA2, GPD1L, ACSL5, NDUFAF6, IPPK, DBI, GLS, GSTM3, AKR7A2, SLC26A2, PSMB8, NAALAD2, CYP4V2, TPH1, ATP5PO, TH, CHST2, UROD, COX11, CACNB2, NT5C1B, FITM1, FPGS, ECHS1, ENPP6, RIMKLB, BCAT1, COX7A2L, CARNMT1, PRKCA, ENO1, TYMP, HEMK2, MT-ND2, DDC, SUCLG1, CRAT, SLC44A2, RBKS, FUT5, EPHX1, SLC25A17, SMPD1, NUDT18, COX19, ELOVL2, CYP1A1, CD38, PNPO, UCP3, LRAT, NDUFB4, AKR1C1, SLC16A3, POFUT3, FDFT1, NCOA6, RPS24, RPL36AL, MED27, PCYT1B, ANGPTL4, RETSAT, GLYATL2, TK2, DERA, SEPSECS, ODC1, FIG4, FABP9, TACO1, NUP54, EEF1E1, SULT1A3, SECISBP2, LBR, ALDH1A1, UGT1A1, TIMMDC1, NOSTRIN, RPL31, NEU1, SEM1, CTSA, GLUD2, IDH1, PSMD1, LGMN, KCNB1, CGA, NAXD, MED10, ADHFE1, CERT1, NDUFA6, GALC, ACOXL, ADRA2C, SLC25A37, MTHFD2, DMAC2L, CERS5, NDUFB10, UGT1A7, UGT2B17, CPNE1, LSS, GYG2, PTGES, NMRAL1, SPHK2, GALNS, RPL3L, HMGCS1, UCKL1, ABCB7, PSMD9, MED7, FMOD, TBL1X, RAN, HYAL1, ELOVL7, RPL34, MAT2B, NR1H3, IL4I1, GLA, ATP5F1C, PDK2, SLC5A8, MTF1, HPSE, B4GALNT1, TTR, PSMD2, DCTPP1, PLD4, ABCB4, SLC46A1, DTYMK, INMT, SC5D, GSTA5, RPS11, ALDH7A1, CBS, NFYC, ETFDH, MCCC1, FFAR1, AGXT2, PGK1, GPS2, SPTSSB, ABCC1, SLC5A6, AKR1C4, DEGS2, CYCS, THTPA, OSBPL3, DDAH1, ACOT1, PLD3, ACY1, GLYCTK, RPL7A, DBT, CYP2C8, LIPT1, PLA2G2E, HACD2, ACOT4, ETNK2, HMOX1, RPL10L, AS3MT, GPX4, ASAH1, SEC24B, PARP6, NNMT, NDUFA5, PTGS1, BTD, PRKAR2A, ATP5MC3, PDP1, MINPP1, CHKA, FTCD, SMPD3, PITPNB, CA4, CYP2U1, STS, SLC27A5, BST1, FUT6, EBP, GNG7, DUOX2, ALAD, FAR2, LARS1, PDZD11, TCN1, PSMA2, CYP39A1, INS, ACBD7, CA5B, GNG13, SCD5, GLO1, ALDH3B1, MED14, HYKK, CYP4F8, GPAT3, PANK2, ACSF2, CYP11B1, HS2ST1, PSME1, MCCC2, BPNT2, CALM1, NDUFA11, CSGALNACT2, SLCO1B3, GPAT2, INPP5E, NDUFB11, RPL15, GCSH, PLA2G2D, CPT1B, PRKAB2, MED12, PON1, MOCOS, ACSS1, APOA2, HS3ST3B1, ACAT2, MCAT, ALOX5, ALDOB, B3GNT3, GNG4, CERS6, SLC52A2, MDH2, DARS1, MMAB, PDK1, PTDSS2, NDUFA10, ALOX12, NFYB, AASDHPPT, GNAQ, OMD, HK2, LDHAL6B, NR1H4, FAAH, CHSY3, HACD3, GYS2, IMPA2, ENPP7, UQCRC2, BSG, CYP2A7, HMOX2, FH, TYR, ADI1, PYCR3, NDUFV3, INPP5F, GK2, SIN3B, AIMP1, ST3GAL6, RPL22, BGN, PAPSS2, PAOX, PLCG1, PPARD, OSBPL5, ADH4, PLA2G1B, CYP4B1, PTGDS, SNAP25, PPAT, OSBPL2, HSCB, SEC24A, GNG2, HEXB, ITPR3, ITPKC, RPS5, KDSR, ELOVL5, ARSH, CDS2, RPS17, ACAD10, HIBADH, B4GALT3, SCD, AGPS, CYP2B6, PNPLA6, UGT1A3, NEU4, PSMD5, INPP4B, GUSB, APOB, FMO2, NSDHL, SULT1B1, PRKAR1A, B4GALT7, FOLH1, KYAT3, SLC22A13, MGST3, HS6ST1, COX6B1, SEH1L, SEC24C, SLC37A1, BMAL1, TRMT112, ACACB, CD36, ALPI, COX7B, RPS2, SDHA, UGT1A6, RPS9, UPP2, INPP5B, ALOX15B, GNAS, PSMB5, QDPR, PLAAT3, HLCS, DCN, PIK3C2A, SREBF1, RPS7, PSMD12, PPARGC1B, GSTT2, CACNA1D, AOC2, MED6, MTMR3, PHKG1, STK11, ADCY5, MIGA2, AKR7A3, NDUFC1, RPL13A, UST, GLUD1, GSTM1, PLEKHA4, ECSIT, PLA2R1, SEC24D, AMACR, TRIB3, SDC1, PLA2G6, COX5B, GDPD3, CHST13, RBP4, NDUFAF3, CYP8B1, DDHD1, PLEKHA6, CYP26A1, SLC37A4, PLAAT5, MMACHC, DECR2, MTMR12, SLC2A1, MED11, NUDT12, LIPH, AGT, HAS3, SERINC2, CERS2, SULT1A4, PLA2G2F, NUP62, COX5A, FITM2, GCKR, APOA5, RPL39, PIP5K1A, PSMA5, PTEN, SAMD8, NUP155, SDHD, LMBRD1, GSTM5, HSP90AB1, PDSS2, PNPLA2, LHB, CERS4, SUOX, NDUFA12, NDST4, CSNK2A1, HADHB, SLC7A5, CYP2A13, PPP2CA, PIP4K2B, PC, PNPLA4, TGS1, LIAS, CA12, MVK, OSBPL8, ELOVL1, ACOX2, RRM1, OXCT2, STAB2, PSMC5, HOGA1, SUMF2, NAMPT, INPP4A, RPS20, PPP1CC, STX1A, OTC, SLC16A8, ACOT9, ACOT7, ALOX5AP, VAC14, NUDT1, TALDO1, B4GAT1, EXT2, PLIN1, AGPAT3, INPP1, RPL27, XYLB, ADH1C, PGS1, SLC3A2, GNG3, NDST1, CYP2J2, NUDT10, HS6ST2, NUDT5, ACAD11, HDAC3, NUDT9, CKM, TM7SF2, GNG12, ACBD5, DPEP3, SDS, CA3, RPS3A, RPLP1, SCP2, LRP12, CERS1, ADIPOR1, COQ6, BPHL, ATP5PD, GNB2, ACOX1, TXN, ACSM2A, IP6K1, GSTP1, NUP37, GPC3, PLEKHA3, PPP2CB, NDOR1, PPARGC1A, TPMT, CTRB1, UQCR10, UGT1A5, PTS, CDO1, KYNU, GNS, UGP2, RPS6, SLC25A20, CHST14, ACSF3, ABCG2, CHPT1, GLRX, PNPLA8, LRPPRC, PPP2R1A, MIGA1, TIPE1, NAPRT, CTRC, MGLL, COX16, NUP210, DGUOK, GSTA2, ACSL6, PI4K2A, PRODH2, MTMR9, PRKG2, GK3, CYP4A22, AIP, SGPP2, TST, ADPRM, PIK3R2, ACADVL, BCHE, SBF1, SURF1, PTGS2, CH25H, GNPDA2, PARP10, ALAS2, DUOX1, NUP153, ASRGL1, CYP3A4, CHAC1, PMVK, KPNB1, RPS15, UQCR11, VAPB, MAT1A, RAB5A, IDS, SPR, COX8A, PHGDH, HGSNAT, NUP43, ELOVL3, COX14, SLC25A16, DEGS1, RPL21, ADRA2A, PI4K2B, FABP4, BCO2, SREBF2, MRI1, PTGIS, CHRM3, BCO1, RARS1, LDHB, ETFB, RPL6, RUFY1, RPL37A, MARCKS, CYB5B, BPGM, SULT1A2, AUH, GMPS, PLCG2, GAPDH, SP1, MVD, RPLP0, NUDT3, CYP2R1, RPS3, PEX11A, EXT1, NHLRC1, ALDOC, SULT2A1, SLC10A1, RPL36A, MPC1, COMT, AZIN1, RTEL1, PLCH1, AKR1B1, NFYA, PRKD2, ASPA, SLC10A2, NME4, PLA2G2A, NDUFS1, B3GAT1, GDE1, ISCA2, UQCRQ, SLC25A11, NUP160, BLVRB, GBA3, MCEE, CACNA2D2, DMGDH, PGK2, ITPKA, POM121C, NDUFAB1, ARSK, ACHE, CYP51A1, UGT1A9, HS3ST1, RPL26L1, PIP5K1C, COX15, UQCRB, AGPAT5, RPS8, ACADS, CYP24A1, PSPH, SULT1E1, RPL38, LYRM4, GGCT, NCOA1, AIMP2, PSMB3, GPD2, B4GALT6, UQCRH, SHMT2, MGST2, PSMD3, GSTA4, FABP1, OXCT1, ENTPD4, SLC44A3, MTMR2, ACOT2, CHP1, RRM2B, UCP2, PIP4P1, NUDT15, ENTPD6, TKFC, NME2, GSTM2, PLPP2, UROS, SQLE, HK1, PAH, NDST3, GPX2, RPL27A, CACNA1A, CHD9, HSD17B3, STARD3NL, PI4KA, RPL22L1, HSD17B4, NUP133, GNGT1, PPT2, CTRB2, ALDH18A1, PHKA1, PLIN3, SLC35B3, HAO1, PNPLA7, RPL10, RPS18, NUBP1, PCBD1, NUP42, CRYL1, NDUFB7, FUT9, PSMC2, TPST2, VKORC1L1, NCOA2, PSMC1, CACNA1E, PCTP, CPNE3, UQCRC1, ABHD14B, NUDT13, BMX, RPL18A, RPL19, ACER1, UGT1A8, GNGT2, RPS13, OLAH, CHST7, OSBPL7, NDUFS6, CYP3A43, RPL35A, SEPHS2, MED22, ASPNAT, RPL7, LPCAT4, CHST5, TXN2, TECRL, PRSS1, AADAT, ARF3, GNB4, PSMD6, CHKB, ADCY2, COX4I1, FMO1, PLEKHA5, APOA4, ABHD5, PLCD1, HSD17B13, MID1IP1, PRKACA, DIO2, COQ9, ABCD4, RFK, IDUA, HMBS, MED9, B3GNT4, MT-ND3, PARP16, OSBP, MAPDA, MED28, NADSYN1, OCRL, UGCG, FLAD1, GCLC, ATP5MG, ESYT1, RPL36, UGT2B4, SELENOI, PLPP6, MBTPS2, G6PD, SLC23A1, MTHFD1L, ADPGK, GUK1, CRLS1, OAZ1, HAO2, ACLY, ABCD1, PNLIP, AK2, ENOPH1, PSME4, CA13, CYP26C1, AKR1B15, SUCLG2, MED21, CA1, GNG8, CYP4F2, AMPD3, NDUFA1, DGAT2, SLC35D2, ACP6, NT5C, RPL41, TAT, RAPGEF3, ME2, LUM, SLC35B2, NDUFB3, GSS, GCDH, HPGDS, GNB5, HSD17B14, EHHADH, GNG5, SMS, PLD2, RORA, PLCD3, EEFSEC, PLA2G4D, ETFA, CMBL, FDPS, CYC1, PLA2G3, NDUFB5, ACBD4, SEC23A, HK3, RPS4Y2, RPS16, RPL17, NEU2, GBA1, CHST12, NQO2, PDHA2, PCK2, HMGCR, GAMT, HIBCH, PCK1, PLCB4, RPL5, COASY, LDHAL6A, CHST3, SRD5A2, PCCA, TBL1XR1, BCKDHB, RPL9, ACO2, ALDH3B2, UGT1A4, ALDH4A1, RPL10A, SPTLC3, GNB3, HACD1, SRM, DHFR, LTA4H, PPP1R3C, UGT2B10, ACSL3, FAM120B, MFSD2A, RPL12, SLC25A10, ARSG, PSME3, DPEP1, ST6GALNAC6, HACL1, PPIP5K2, UGT2A1, CYP19A1, ENTPD2, MT-CO2, HAGH, ETNPPL, GSTK1, CDK8, UPB1, ARV1, APOA1, MED18, AGL, PDXK, PEMT, RPS29, RPE, SLC5A5, BRIP1, GDPD1, CYP26B1, FUT3, PIKFYVE, PLCB3, FAH, GLCE, ME1, PISD, TXNRD1, SULT1A1, MTMR4, CYP27A1, GMPR2, XYLT2, VCAN, CPNE7, PIP4K2C, EPM2A, DNM2, PIK3CB, SLC25A15, NUP205, RPL39L, HNMT, CYP7A1, NCOA3, MED1, PTDSS1, PXMP2, DPYD, ATP5F1B, BDH2, RPL26, NME1, BCKDHA, FAR1, PRSS3, GSTT1, ACOX3, CPS1, AKR1D1, PFKFB4, TYRP1, ITPKB, CERS3, CES3, SERINC1, TYMS, IMPDH1, B4GALNT2, FMO3, HAL, CYP21A2, FUT7, ACMSD, NDUFA7, SMPD2, CDIPT, RRM2, IPMK, HS3ST4, ENPP2, GNPAT, STARD5, HSD11B2, PFKL, GLB1, AMD1, PSMD11, OAZ3, NCAN, ATP5PF, TPH2, SCO1, VDAC1, L2HGDH, MTHFR, PRKAG2, HILPDA, GDPD5, FUT1, ACADSB, AHRR, PLEKHA1, ACAD8, RGL1, NDUFS7, PRODH, ALDH9A1, GMPR, COX6C, ACAA2, MTMR8, MT-ATP6, HS3ST3A1, PLAAT4, GPT2, NAT2, OGDH, ESD, SMOX, SUMO2, B3GNT7, PITPNM2, LPCAT1, LYVE1, DLST, MED29, ATP5F1E, RDH11, UCP1, GLB1L, IP6K2, STARD10, GM2A, CA2, ISCA1, GCAT, CA5A, PCCB, AFMID, LDHC, LPCAT3, SLC19A1, UMPS, DHCR7, LIPT2, BAAT, ALOXE3, GGPS1, GSTO1, NME3, ADH1B, RPL3, NDUFA9, CHST9, NUDT11, RXRA, HMGCL, CPT1A, DLAT, INPP5K, BDH1, INPP5J, PHOSPHO1, ALDH3A2, KMO, MT-CYB, MAN2B1, PYGL, CYB5R3, CDS1, MED30, AMPD2, MED8, MTMR1, LALBA, HMGCLL1, ADCY4, MTMR6, NDUFAF4, NUP107, PLCB1, CHDH, BCKDK, SORD, IARS1, CYP2A6, CACNA1C, UGT8, AK9, PRKAR1B, PTGES3, GPAT4, CPNE6, PARP4, SLC6A11, HDC, HAAO, PYCR1, B4GALT5, RPL23, DPEP2, UBC, COQ5, FUT2, RAB4A, SULT6B1, NDUFS5, TBXAS1, NDUFB8, KHK, NUBPL, GPT, ST3GAL1, NDUFA3, GALE, CA7, SEC13, CYP7B1, OCA2
